Source: Rummagene, which extracts columns of genes from supplementary tables. Genes are given as human symbols even where the study used another organism, and not in the table's order.

Genes (431): EEFSEC, SMCHD1, AHNAK, RUNDC1, IDH1, TTC28, MIER1, IL18, ASH1L, SF3B2, CEP170B, LMO7, STK24, KTN1, XPO1, TOP1, HBS1L, CASC3, MCM4, ZC3H11A, SF3B4, MDC1, ERF, NHERF1, PSIP1, ASCC2, HNRNPA0, TRIP4, KIDINS220, GLI2, ARID1B, PCM1, POM121, BEST3, PHF3, MTCL1, DNM1L, POLR3D, MAP4, CALCOCO1, HSPA4, FAM120B, UCHL5, GALNT2, SCAF1, PACS1, CPD, MARK3, ITPR1, VPS4B, RB1, MIA2, ANXA1, PFAS, NUCB2, SEC62, GNL1, TUT4, SEC16A, ANKRD13A, TLN1, AKAP12, NCAPH2, KRT8, SRPK1, VIRMA, HNRNPF, MDN1, CLNS1A, SUPT16H, HUWE1, IPO5, CASQ2, ABLIM1, WIPF2, CAD, RTCB, ESYT1, CAVIN1, GTF2F1, ARHGAP12, ABR, XRN1, NUCKS1, SPEN, RAPH1, CLOCK, GNL3, ITCH, KDM3B, CKAP4, RPP21, ROCK1, ZNF646, RCN1, BPTF, RBM25, DIDO1, NFIC, MORC3, SPATS2L, SRP72, CDC5L, HOOK1, RIF1, RANBP1, CACNB3, PRRC2A, GTF3C1, MSH6, PDLIM5, RTN4, MTCL2, SAFB, RAB24, RSRC1, TMEM179B, ACO1, BMS1, DOCK5, NQO1, MAPKAP1, SDHA, CD44, NUP188, SPTAN1, NAA15, POLA1, RAB3GAP1, HNRNPA2B1, FXR1, SLTM, GDF15, SHTN1, RBM6, RANBP9, OSBPL3, OCLN, COBL, GOLGA4, ADCY8, DBN1, PASK, HDAC7, ACTN1, ABTB2, CC2D1A, PREX1, RBBP7, EDIL3, EIF2B3, MECP2, RAPGEF2, TSPAN8, PSMC4, AKAP8L, CDK13, SRF, ANKRD17, SUMO4, DHX30, ZMYM3, SQSTM1, CALR, ADGRA3, MAP7D3, EPS8, EIF3J, COPA, NNT, GSPT1, GBF1, GCN1, GPALPP1, ZNF407, SLBP, SELENOO, NASP, MTCH2, CTNNAL1, SERPINH1, TOP2A, ITPRID2, DNM2, MCM3AP, SPTBN1, TPM1, MEAF6, SNX33, HTRA2, RFC2, HMGCR, DAG1, N4BP1, EIF4G1, LYAR, MYO5B, ASPH, SOWAHC, DNMT3A, WDR62, ZDBF2, PES1, SMARCA2, ARHGAP21, EHMT1, VTI1B, PKN2, SEC24D, ZMYM4, SPCS1, KLC4, AFG2B, IRAK1, ADAM9, TM9SF1, ZC3H13, ARHGEF28, CASP8, YWHAQ, TRIP6, DCTN1, IQGAP1, FAM91A1, CEP170, UHRF1, COPS2, PIEZO1, CCAR2, SERPINB5, IMPDH2, NHSL1, ATG14, TNRC6B, LEO1, ZFP90, AMBRA1, MAGED2, UNK, CHD4, TUBA8, NIBAN1, FERMT2, RETREG2, RPS6KA4, RFC4, NOTCH1, LENG1, LURAP1L, NLN, CBX3, RASAL2, AKAP17A, SRRM2, FYCO1, FAM120A, MATR3, FMR1, DDX28, EZR, MAN1A1, TJP1, ATAD1, TCF20, EEF1A1, RAB9A, SLC31A2, COBLL1, CSRP1, OTUD6B, JADE2, VCPIP1, CDC42EP4, UNC13B, PUS7, ARB2A, EEF1B2, DDX53, ZRANB2, TPM2, ERO1A, BRAT1, SON, ANK3, VAV2, CLGN, RANBP3, TDO2, ZC3H7B, STIM1, PLEC, DNAJA1, ZNF134, HSPA8, SYNE2, TPP2, THBS1, ZSCAN26, BMI1, LRRFIP1, CASP3, MTHFD1, FOXP1, PID1, AGRN, YY1, FLNA, USP14, HAUS5, GTF2IRD1, ACIN1, SRRD, SAMHD1, PFKP, BAZ1B, PARD3B, MYH9, SH3BP2, PHF12, OTUD4, ACLY, PRP4K, CASP2, EIF4G2, RBM15B, HNRNPK, DCTN4, FLNB, PARP14, SUPT5H, RTN3, RANBP2, NACAD, XPNPEP1, YWHAB, RMP64, RGS3, PFKM, TRIP12, SMARCA4, DFFA, YAP1, PPM1G, PAFAH1B2, RPLP2, NXN, CASP7, PLA2G4A, BOD1L1, PTK2, TWF1, MAP3K7, LARP7, TRIO, PDIA4, YEATS2, ZNF280D, MTHFD1L, NCOA1, TRIP11, AHNAK2, GNB1, YWHAE, ATP2B1, CTU2, LRRC47, ARFGAP3, RICTOR, ARK2N, ZNF462, KATNIP, FUS, NDUFA13, ARHGAP23, HGS, CBX1, GYS1, MOCS3, MGA, TJP2, TMEM63B, CALD1, EIF4G3, HSPH1, PTPRS, UBAP2, DYNC1H1, HAUS6, DDX17, EIF4A1, ACTN4, MAP1B, ZGPAT, DTX2, L1CAM, IK, DNAJC2, ADARB1, RCOR3, TPX2, UBE2Z, DDX1, RAD9A, HAX1, PRKDC, MIA3, IWS1, IKZF5, BAG5, NCAPH, ACP6, RABEP1, SNAPC4, ATP6V0A2, NBEA, CCT2, PEX19, ERCC5, TPI1, HSPA4L, PPFIA1, LUZP1, NFXL1, GOLGB1, ROCK2, HTT, RPL3, VRK1, LDHA, NCBP1, SPAG5
Column: 10.1074_M115.055376_mcp.M115.055376-8.xls-normalized_clustered-Gene
Caption: Supplemental Data

Genes (777): BAMBI, ID2, KBTBD8, MT1X, GATM, ZNF610, DNAJB13, TACR2, PLCXD3, STMN3, DHDH, ALOXE3, TMEM88, SERTM1, ZNF432, CD83, AXIN2, HBEGF, KLF2, MIA2, CITED2, TOB1, FXYD3, MAFK, TINCR, PARD6G, MAFB, SLC7A9, LRRFIP1, HPX, NFKBIZ, CXCR4, STX1A, ZBTB34, CD80, CKB, NPC1L1, ASGR1, H2BC21, ACBD7, PGBD5, GAS2L3, ZNF296, COL23A1, CHRNA6, INSM1, EPHA4, MAP3K8, SERTAD1, CFAP161, IRF1, SCG2, RPS28, RASD1, FAM107A, SP6, PLEKHG4B, MSH4, IER5L, PLAAT4, OVGP1, MSX1, TFCP2L1, IER5, IL12RB2, SLC35F1, NEUROG2, LSAMP, NOP56, SLC30A2, ARC, PTPN6, DNAJB1, CIART, C2orf66, CRYM, RHOH, DNAH2, PYGM, BBC3, PTGS2, KLF17, CSKMT, P2RY1, C17orf67, RSPH9, BCL2L10, SHOX2, CYRIA, HS6ST3, BACH2, IFNA1, CDKN1C, IFIH1, PTGER4, DLL4, ADM, MYO1D, GAS1, TMEM171, FAM124A, NPM2, CYTH1, RARB, VANGL2, HSPA1A, SORBS1, RGS9, ACE2, SLC9C1, FA2H, GBP1, CDH17, SLC25A25, IFI44, KCNK10, MYB, SERPINI2, BTK, CIMIP2A, ZDHHC11, DEDD2, RRAD, VPS37B, TUBB3, COX6B2, CA8, COL17A1, NDNF, CLDN6, MOBP, PPP1R37, NIM1K, GOLGA7B, SPINK7, GAST, OAS2, SPANXN3, KRTAP21-2, CSPG5, IFIT1, BAIAP2, NCAN, YPEL2, TPRX1, MTUS1, CD200R1, KCNS3, IER3, LSMEM1, ABAT, RBM44, NFKBIA, SPACDR, RND1, H2AC21, FGF18, THSD1, MAN1A1, FAM20A, SMAD7, KLF4, CDKN2D, ZNF280A, NOD2, MYO1A, SP8, HOXD1, TICAM1, FAM177B, UBALD1, PTGER3, CHRM1, H4C4, HUNK, FOXQ1, ZNF92, TLR10, SLC6A12, NPTX2, ARSD, CFP, H2AC7, C9, RXFP4, TRIM69, ITGAM, TULP2, MED26, HSP90AB1, ADAMTS1, ZNF560, GARIN4, ADRA2A, BCL6, PPEF2, GRIP1, PTPRD, DAPP1, ADM5, ACSM1, RTBDN, C6orf52, PNP, HERC5, DDX43, TYW1B, ACHE, AKR7L, ID3, PAPLN, MARCKSL1, RHEBL1, MAP6, NR1D1, SYF2, IFIT1B, PTGER2, C1orf115, HBA1, MUC3B, ZNF703, MYH15, TNFSF13B, GBP4, PHACTR1, RBM11, SRSF12, FOSL1, SPRR2D, H2BC17, ABCA9, NUP210L, CH25H, TRIM28, ALDH8A1, RPS6KL1, CHERP, CDO1, CLEC2B, CRYBA1, RHOV, NR4A3, CES3, RPL18A, SOCS3, IFIT2, IL19, EGR2, COLQ, MMP10, NOXO1, TPPP, CA14, CFAP45, PPTC7, TXNDC2, CALR3, MARVELD3, FZD10, ZNF724, ADGRV1, IFIT3, CCN4, PURG, GAL, SLC26A4, ADAM30, CXCL11, RASEF, TFAP2C, ZNF503, HAVCR2, MAPK4, KRT16, EFNA2, LYPD3, GFPT2, APOL4, MAFA, PSG9, DHRS2, SFPQ, IRS2, ARL9, C11orf91, PDE6G, SLC1A3, KRT14, ADAP2, EFNB2, EMX2, ATP6V1G2, SNAP25, CTTNBP2, HOXD13, HIVEP2, CRABP2, IQCN, SDC4, CRABP1, CXCL8, ZFP36, DSP, SLC38A2, CFAP43, CCN1, DEPDC7, COL2A1, SPATA1, CR2, SLC5A5, IL7R, SERPINE1, KLB, H3C3, CCL20, TCHH, PER1, ITIH3, NSG2, C11orf96, OR4D1, MAP2K3, KLF6, CDKL2, SHISA2, MEIOC, DLX2, TENT5C, NMB, SLC16A10, CNTF, INSM2, SYNE3, CDH23, FPR2, CCL2, OTUD1, SLC13A5, ZBTB10, FGFR3, H2BC9, USP44, STARD5, CPNE9, FOSB, TUBB4A, HLA-DOA, HSPH1, DDN, MYRFL, TCAP, PGF, MTFR2, IL11, NGFR, ETV3, CCN2, UCP1, CD68, WNT11, C2orf80, SOCS1, ATP1B2, SNX32, FNDC7, BCL3, JUNB, MICAL2, HSP90AA1, EGR1, PPP1R27, ANKRD33B, IL17RE, POF1B, BMF, ERF, DNAH6, IRAK2, TAC3, LGI4, KRT17, OVOL1, FRZB, HECA, CCNE1, TRAF1, MEOX1, RNF122, APOE, ISG15, PRKAR2B, LILRA6, TLL2, HES1, SEMA3G, TEX14, RTL5, GDNF, ANKRD10, RAB33A, BEST2, HEXIM1, IL33R, LRTM3, HSPA6, SIRT1, ARID3B, THEMIS, RUNDC3A, AKNAD1, PPIF, SLC9C2, JMJD6, GABRR2, KIRREL2, SAMD9, FAM222A, B3GNT5, IL36RN, TTC24, KCNE5, CXCL10, KDM7A, SOX9, ABCA13, JCAD, GYS2, NAA16, GCM1, EPHA1, FAM110B, GPBP1, CD14, PFKFB3, VIM, BHLHE40, ZNF267, HGD, SYT4, FZD7, ADRA2B, RAB39B, RASGEF1B, OSR2, PRRG4, RNF152, NR2F1, ZBED6, ERBB3, RGS16, TTYH2, KRT4, EIF4A2, S100A14, PRKD1, FBXL7, ARHGAP24, AMPD1, DLL1, ACTG1, ACVR1C, CNR1, SLC2A14, MTSS1, GDF9, BIRC3, PHLDA2, HSPA1B, TBX21, FREM1, MUC17, SGK1, NRARP, IGFL2, ZCCHC18, MAPK8IP2, RBM24, LMO7, STON1-GTF2A1L, TAF7L, TGM4, CACTIN, CCDC85B, MEP1B, NDRG4, CFAP54, TG, S1PR3, DNAJA4, DUSP2, ABCC9, PLCG2, RASL11A, LAG3, CAMSAP3, DBR1, FOXD3, HAO2, GEM, CFAP141, DEPP1, DNAJA1, SPINK1, TPSG1, SLC8A3, DUSP1, FOLR2, GADD45G, FAM209B, PDK4, MUC13, BAG3, NOCT, TMPRSS2, C2, ABL2, KCNS1, ZCCHC12, AGBL2, EIF4A3, PMAIP1, ELF3, LDHC, TAMALIN, TBX3, SLC45A2, H2BC18, PKD1L3, ZDHHC11B, GBP2, H2AX, TMPRSS12, DIPK2B, LTA, SAXO4, SPINT1, ATP2B2, TNFAIP3, MT1F, SCARA5, UBE2S, UBE2L6, NAALAD2, ZC3H12A, MTUS2, MYOZ3, EEF2, HBA2, PKP1, HES7, HLX, IER2, RHOB, DUSP10, TUBB2A, DNALI1, CCNA1, TNS1, CXCL1, CYLD, AOC3, ZFP36L2, ADAMTS9, ZNF581, ZNF521, PRKCG, CCL5, CDH16, ENC1, RFPL4A, NCCRP1, APOL1, LY96, AMH, WDR47, TUBB4B, DNAJB6, FRG2B, GJB2, NR4A2, LHX6, LDHAL6B, HRK, HSPA8, MXD1, CATSPERD, HERC6, FAM209A, WIPF3, CALHM6, IL36R, DHX58, CNTNAP4, FOS, PNLDC1, IRF4, STPG4, OAS1, SERPINC1, EPHB3, NXF1, TARM1, ING1, PKDCC, CIRSR, RAG1, RGS2, GARIN5B, H2AC20, ZC3HAV1, PCSK5, GLUL, CACHD1, CCL8, PLA2G10, SAMSN1, EGR3, SOD2, IL1R1, TSNARE1, DUSP5, ABCC8, ZIC2, OASL, LVRN, GBGT1, DIPK2A, BDKRB1, MYLIP, MAP1A, ADCY4, FBXO32, TUFT1, MUC3A, H1-4, CEMIP2, USP17L7, CCDC200, MLC1, NFATC1, PRX, NNAT, DUSP8, CRISPLD2, JUN, RYBP, TRIB1, BRD2, CHST8, SCUBE2, IL16, SKIDA1, H4C5, TIGD3, TENM1, ICOSLG, CACNA1H, RSAD2, SLC17A7, MYC, KCNB1, CPEB2, RAI2, RSPO2, RIGI, TAF1D, GADD45B, S100A7, GJC2, RNF144A, ETV7, GATA2, DIO3, NR4A1, REM2, VEGFC, TFAP2E, SYNGR3, RBM27, SNAI1, FCGR1A, RDH10, HHEX, MACROD2, CFB, MPIG6B, ASB5, KHDRBS3, IFFO2, HIC2, DDX60, NOP53, GIPC2, SLC8A2, C9orf152, DCDC2, KLF10, LRCH2, GPR83, TAGLN3, KRT75, VGF, CREBRF, AURKC, NPTX1, PLAUR, KLHL15, POU2F2, HTR6, MX1, HAPLN3, ARL17B, ACTA1, PLXNA4, MEX3B, SOX15, SEMA4A, SLC17A8, INA, DKK1, MMP3, BAAT, CTSV, TUBA1A, TMEM74, CMYA5, PROCA1, CA9, MIDN, TENT5A, CEBPA, ECT2L, KCNK5, DLX3, FMN2, H2BC14, RORA, CA2, RAET1L, CSRNP1, FOXF1, SERPINB7, C5orf47, PLA2G12B, KIAA1549L, BTLA, CCL18, SEMA7A, EN2, RGCC, TRO, ADAMTSL4, PELI1, IRF5, MCL1, MGARP, POU3F1, RFPL3, IL20, SOX7, HSPA2, ABTB2, BCAM, OR2B6, HEATR9, CDK5R1, TUBB2B, RPL13A, ATF3, ZNFX1, TNF, RSRP1, DIPK1B, FGF7, SACK1B
Column: 10.1074_M115.055376_mcp.M115.055376-13.xlsx-DE72h-Symbol
Caption: Supplemental Data

Genes (54): PAX4, CRX, CREB1, ATF1, ATF3, ATF6, TP53, STAT3, SP1, ELK1, MYOD1, AHR, CUX1, RELA, MZF1, POU3F2, MAZ, KLF12, LEF1, TBP, ZBTB14, YY1, ZEB1, SRF, REL, RXRA, BACH2, VDR, RUNX1, ATF4, NF1, PAX5, SREBF1, REST, POU2F1, EGR3, HNF4A, MTF1, PPARA, EGR1, ATF2, GTF3A, EGR2, NFKB1, TCF3, SF1, RXRB, STAT6, SP3, LMO2, PITX2, OR5I1, POU6F1, NFATC1
Column: 10.1074_M115.055376_mcp.M115.055376-14.xls-GSEA-Corresponding_Transcription_Factor
Caption: Supplemental Data

Paper: PMC4937505
